Paper: PMC6082555 (part 2 of 2)
Gene lists read by software from the paper's tables and supplementary files (Rummagene). Names were converted to human gene symbols, whatever the organism studied; row order is not kept.

Column: pone.0201813.s005.xls-DEG1403_only_2399ERpos_17584pc-ensID
Caption: 10 down-regulated genes: FGFBP2, SPHKAP, XDH, SLC22A3, SLCO1B7, KCNB1, SERTM1, AKR1B15, ACSL1 and BMP3 (**S5 Table**)  DEGs uniquely identified in ER+HER2-BC.This file is a tab-delimited text file and contains 1403 DEGs with FDR <0.05 and |logFC| > 1.5.(XLS)  Click here for additional data file
Genes (1367): GDF5, GABRE, MAF, SOX8, CRYAB, EPS8L1, SLC4A8, CCDC30, CLCN4, NKX3-2, MUC4, FGF7, ENO4, PROP1, ANKRD30B, NALF1, ITGB1, NEURL1B, CDKN2C, EGFLAM, CASKIN1, DCX, BMP3, TBX18, KRT19, LGALS9C, RBBP8NL, TFPI, CLDN8, MYL5, OR51B6, KCNJ3, ACAN, CLGN, PLPP7, ALG1L2, MGAM2, VAT1L, FOXO6, GPBAR1, PYDC1, SLC26A4, NEURL1, TFAP2B, C3orf52, SPATA12, DOC2A, ACKR5, HDAC9, MATN3, NBPF4, TRIM2, TTC7B, HADH, TMEM63C, CYP21A2, DOK7, BRSK2, AJM1, KRT37, ABHD15, KCNE5, NRG1, SCG2, RORB, REC8, RIMBP2, FAM43A, SLC30A8, ALPL, GPR139, FOXJ1, KCNJ2, XDH, GRID1, TGM3, GFRA2, CCN4, PTGIS, GALNT6, ALDH1A3, FAM13C, GNG2, ENO2, DTX1, CCDC24, CRISPLD1, ZEB2, DPYD, ROPN1B, FRMPD3, POPDC1, NPAS1, ALG8, SIGIRR, INSYN2A, TPSG1, ACAP3, SLC12A6, FZD1, USP35, C1orf105, ANKRD30A, RAB25, ADCY8, TSPAN1, GRIN2B, PCDHAC2, NAT1, CYSLTR2, NT5E, FBXL16, CRIP1, CHST9, MFGE8, ATP6V0A4, RAB31, SLC1A3, SDC2, PIK3C2G, SLC16A1, PLA2G2F, PTH1R, GRK3, ATP13A4, KCNMB3, SERTM1, SPPL2C, PDE3A, SLC22A3, GPR50, GTF2H4, MTCL3, CALB2, RAET1E, TSLP, SEL1L2, TLR8, SDK1, TMEM163, SERPINA9, ADD3, THOC6, IRF7, SMIM34, FGD3, CACNA1I, CDK11A, TSPAN11, ABCC5, PABPN1L, TMBIM1, CARD19, SOX6, TFDP3, PLD1, APBA1, CELF2, ACE2, CORO6, STX1A, PHKG2, SEPTIN12, PYCARD, IZUMO4, HOXC6, PCDHGB7, S100A14, TNFRSF1B, INSM1, TBX20, PSME2, C19orf18, ST8SIA2, MS4A15, GPC5, GPR174, CXCL6, SPHKAP, EMC9, EPB41L2, RSPH1, SLC50A1, DPP6, BST1, BICDL2, MS4A7, CFAP92, SPATA17, NEUROG2, HMG20B, EGFR, FEZF2, DYDC1, ATP8B4, FAM107A, LGR4, RTL6, CA6, RET, CFAP276, CCL24, CUX2, C1orf159, C9orf50, RBP7, DENND2A, FGD5, CCDC146, SLAIN1, MAML2, GPR88, RNF223, ARHGEF6, EDN3, CRYBA2, UCN, SPEF2, LAMC2, NECAB1, KCNK15, RNF208, MRO, ZNF699, CACNA1F, INKA2, KMT5C, PDCD1LG2, TENM4, TESMIN, CDH18, ABCA1, PCDHA7, AFF2, C19orf81, APBB1IP, PAM, P2RY8, PRDM12, HOXA6, EPPIN, PIM1, CTTNBP2, HID1, GP6, CTHRC1, KRTAP5-8, KLF10, CLDN1, CACNG4, NSG1, FUT2, POU6F2, GFRA3, CKMT1B, GPR143, LUC7L3, LRRC45, RNF125, IER5L, TTC6, CIMIP2A, SDR16C5, RGMA, PID1, MFAP5, CNTNAP3, STK32A, TMEM184A, ROPN1, CACHD1, BPIFB6, CLIP4, TNFRSF21, CNTN1, NME1, HSPB1, C1QTNF3, TRAPPC3L, SYNDIG1, PNCK, IRS2, IER3, EEF1A2, GPATCH4, H2AC25, LRRC8C, CETP, COBLL1, GPR55, SYNM, DISP3, NPIPA3, KRTCAP2, KCNAB1, NEK5, C11orf87, NRG4, CSF2RB, HIF3A, PRNP, WIF1, ESYT1, EEPD1, PDE1C, KCNB2, SHTN1, FRRS1L, CLPSL2, CCDC191, P2RY6, C11orf16, APCDD1, ZFP92, TLN1, IRX6, CCDC74A, VWA3A, ISYNA1, TPPP2, NAA10, C1QTNF1, OR13J1, FAM221B, OR11L1, AVP, HES6, RAG1, KLHL30, C20orf96, TERB2, ZNF467, CD180, BCAS1, CBLN2, CNFN, DNAJC1, NECAB3, SACK1E, CCDC74B, LRGUK, RND1, STAB2, CIB3, NKX1-2, SYNE4, MS4A14, WDR90, ALDOC, GCOM1, ZGLP1, HOXA7, MOB3B, LAMA4, CLCA4, PPM1J, KIAA0408, CIART, BPIFB1, BIK, TFAP2A, NALCN, RGS11, NECTIN3, ODAD1, AGBL2, RCSD1, PCDHA1, MBNL2, PLAAT4, LEFTY2, SMAD9, RCAN1, CCDC71L, ADM5, IL19, DSG4, COL4A1, KCNB1, OLFML2A, QKI, SLC17A9, CATSPERB, NPNT, CHRD, ITGA1, HOXA5, ATP8B3, GEMIN7, ALK, FREM1, MALL, APOBEC4, NUPR2, HS3ST4, MMP3, CDK5RAP3, ANK2, TEKT2, SERPINA12, LRRC2, RRAGD, EPS8, FBLN2, FOXO1, FABP6, RBP2, TMEM175, FOLH1, GREB1L, SLCO1B3-SLCO1B7, POTEH, MYCBPAP, CDH12, LRCH2, RASSF7, ANXA1, PAX2, SOX2, P2RY1, RGS6, MAP1LC3B2, ZMAT1, PPDPF, FAM3D, GPRC5B, ADRB1, KCNA6, CFAP141, MEIS3, RECK, SEMA3B, LOXL4, BAALC, NEFH, ECHDC1, LMNTD2, TMEM244, TUBA3D, NME3, SLC7A13, BMPR1B, SPMIP3, MT1M, GRIN1, GPR42, SNN, DPYSL2, HCFC1R1, PTPRS, HPGD, PSMG3, DEPP1, PAX9, ZNF728, ALKAL2, EMP1, SMYD3, TACR1, SPDEF, LRRC52, PHF24, GPRASP2, TMCC3, TMEM47, DYDC2, ZC3H12C, CADPS, SH3KBP1, SAMD4A, SOX10, CPM, GPAT3, MRAS, HOXB5, ANKRD26, ME1, H2AC20, SYT1, SIM1, CFAP61, CCRL2, PRSS22, RP1, DLX2, ARHGAP31, DMRT2, ZNF682, NRG2, SLC10A6, DSE, NCMAP, TLE6, LRRC46, TACC1, ROPN1L, MGST1, SEMA3A, PFKFB1, PYY, ZG16B, PAXX, CSPG4, AGR2, CREB3L4, MGAT3, FDX2, IFITM5, OR1K1, GDPD1, NPIPB7, MAMLD1, TEAD1, CA9, KCNK1, CRYBG2, TMEM213, SGIP1, GRM4, SAG, COA6, TWIST2, NOTCH1, HSD17B11, NFATC2, ABCC8, DEGS2, GRK5, PLPP5, ESRRB, MAP7D3, SPATA22, CAPSL, KAT2B, RABEP2, MYT1, ESPN, CDKN1C, AXDND1, SETD7, TLE1, AGER, AIF1L, CIBAR2, PCDHGC3, MISP3, ETS1, STH, CILP2, SLC2A9, MAPK10, MMEL1, LRRC75B, MCIDAS, MB, FZD9, C1orf35, LRIT3, LY6H, PTRH1, CCL28, PTCH1, TNFRSF8, TEX29, AGPAT2, ADAMTS6, MRPL55, PRR36, RBM24, MCM10, SLC5A1, SLC16A6, CDH20, RNF224, CD38, MS4A8, TEKT3, KRT8, PRIMA1, PAK3, ARL6IP4, PHF21B, HOXA3, EFCAB12, GABRA4, CFAP53, ADGRG4, PTGDR2, DRC10, ZPLD1, FSTL1, EPB41L4B, TTC28, SLC35F1, PADI3, KRT18, S100A11, CNKSR1, PTGS2, ANKRD18B, NOS1, ITPRID1, ENTPD8, ETV5, CCDC60, ACSS2, CCND2, PECR, TFF1, BCAS4, SH2D6, B3GAT1, IGFL1, URAD, CNGA2, E4F1, ACSS3, RNF150, KLHL17, ACADS, CCDC40, CLDN10, FOXE1, GBE1, FHAD1, CA3, SAMD15, CYP7B1, SCN9A, SOX7, ARMC3, TOP6BL, ITPKB, TTC16, LRRC71, KIF12, FAT1, SOD3, ABLIM1, WASF3, PTPRG, VSIG4, BATF, PLA2G4A, CYYR1, PLAC1, NRN1, SLC34A3, H2BC21, NIPAL1, GRIK4, IL17RD, SNRNP25, MISP, STXBP2, KLF13, PARD6B, ZFPM2, MUC1, LAMC3, RGS7BP, CFAP46, CATIP, MZB1, SCNN1D, WFDC10B, PTGDS, RHOU, PI3, MYADML2, ASPH, FBLN5, RAB6B, FAM124A, SUN2, CIMIP5, NCALD, NPIPA2, SPATC1L, BRICD5, SESN3, PRELP, STXBP6, CYP4F8, SRMS, OR3A2, LIN7B, NLGN1, CBLC, NOXA1, EDAR, ANKRD33B, ALPK3, VLDLR, VKORC1L1, PADI2, KANK1, C19orf33, FABP7, FAP, ANO7, AKAP8L, ASMT, PRKCA, PTPN14, PLIN2, STON1, XG, HOXB1, HOXA10, TKTL1, POTED, ELOVL3, C20orf144, SYT13, NKX6-3, KCTD8, FOXD4, SOSTDC1, ROR1, HOXC4, CNRIP1, UMODL1, BRSK1, OR6B3, OBP2A, RAD9A, PLD5, H2AP, DMD, BOK, NCAM1, ADGRL3, NPDC1, EGFL6, GABARAPL1, SERPINF1, NAT14, FOXN2, TFF3, OFD1, NXNL2, MST1R, OPN4, ADAMTS9, UBXN11, FXYD1, FSIP1, LCN12, CREB3L1, ECEL1, MCRIP2, CFAP20DC, CCDC160, CXCL1, CNTFR, SLC13A2, LRRC74B, ANXA9, SLC27A6, PCDHGA2, IGF2R, PRF1, CLDN3, EPHB1, CD302, MAGEB17, UNC5A, PI15, APOD, HOXC10, OR51E1, CD200R1, KBTBD11, PRRT2, PTCHD1, SV2C, CAPN6, FAM13A, ZDHHC2, CNTNAP2, CLDN16, MYLK, RIMS3, COLGALT2, PPP2R1B, COL4A2, ITPRIPL1, AMOT, ADRA1D, PRUNE2, CIROZ, RBPMS2, PABPC1L, ROBO1, CPXM2, SRARP, GPR37L1, FSTL4, ROBO2, ARFGAP1, DPEP1, CREB5, CFL2, ACSM1, AMOTL1, C2CD2, TAS1R3, PLAAT2, IRF8, S100B, NPY4R, NIPSNAP3B, OR14A2, CACNA1D, CCDC159, EVL, KLHDC9, ANKRD13D, CENPX, DYNC2I2, ASTN1, ZBED1, PRODH, NME9, DPF1, PDGFRA, PRDM8, CFAP44, KPTN, ANGPTL4, MYRFL, LMX1A, KCTD13, BBOX1, MMP10, COQ8A, PDGFC, JPH2, PLCL2, CAVIN1, DSC1, MOCS1, SPAG4, TEKT4, LTF, FUT4, CCL13, A2M, CYP26B1, GYPC, HIVEP2, CFAP74, NPIPA1, FBF1, PROM1, KCNA3, CDC42EP4, PPP1R16A, H3C13, H2BC4, SGCB, CABP1, PIK3R1, SLC44A4, ANKS3, HES7, STAT5A, OXGR1, AKAP19, MYEOV, ATP1B2, SASH1, FGF22, PCP2, SLCO1A2, AREG, TMEM170B, SBSN, VSTM2A, ZNF233, AIFM2, AGAP4, CNTNAP3B, ANKRD53, HRCT1, ST6GALNAC6, TMT1A, CAPN9, FGFR3, CRTAC1, KIRREL1, ZBTB16, PTPRM, KLF17, PAK1, STRC, RPL36A, RLN2, ZMYND10, VMP1, HOXA13, PGGHG, FNDC11, UGP2, NPIPB6, UTS2B, CXCR2, ICA1, TMC5, DMRT3, PYGM, ZNF296, SMIM22, ACSL4, PCDH18, DNAAF1, H2AC21, ADPRH, CCDC112, RAB3A, CST6, PTH2R, OR7A5, FER1L6, GNAZ, CAMP, COPS9, DRC12, CYGB, ZDHHC11, LRRIQ1, SLC29A4, GLRA3, FBXO16, RGCC, MZT2A, DNAI1, PDP2, DNAAF4, H3-4, MEST, TCEAL4, MLPH, CRABP2, ECM1, HSPB2, LAMC1, CYBB, SOX5, NOTCH2, BNC1, HOXC8, RNASEH2A, FAM171A1, HES4, PAX3, ANTKMT, PHPT1, SPEF1, PTPRZ1, ARRDC1, HSD3B1, KISS1R, ZNF703, KCNS1, AGAP6, EME2, WFIKKN1, KLLN, MDFIC, BOC, IL22RA2, SLC25A41, SV2B, NKAIN1, SUSD3, ACSL1, SOBP, RIMS4, ADM, ZNF692, FAM163A, PHYHIP, TIMP1, DIO2, AFAP1L1, P2RY14, CCNO, ESR2, FXYD3, AK4, APCDD1L, SLC24A4, P2RX2, ZNF586, IL25, IFFO2, DNAAF8, RASGEF1C, FMN2, CYSRT1, FFAR3, NDRG2, PSENEN, LRRC37A3, PPM1L, SIRPB1, ATP2B4, KRT31, ZAN, PLEKHM3, GPLD1, COL26A1, CBX8, RTL3, IFI27, EMILIN2, FMO2, LRRC31, FZD5, PRKN, NR3C1, IDUA, ACTA1, DCST2, RASGRF2, MTG1, SIRPA, LHB, SLC25A20, ANO3, PAEP, NRP1, ZIC2, STBD1, EGR4, ASCL2, SLC36A2, B3GNT5, OR51Q1, CABP4, GPRC5A, SLC67A1, GPC6, HOXA9, NPR3, MPEG1, HSD11B2, TRPT1, VIM, TMC4, CBY3, CBARP, CFAP157, NXPH1, ZNF587, CARD6, TMEM238, GARIN5B, SGMS2, JCAD, DIPK2A, TH, RPE65, PTK6, TCIRG1, KANK4, OLR1, TNFRSF10D, COX6B2, SAMD11, OGFRL1, TCF15, FZD7, C8orf88, TMEM169, MPZ, NACAD, SLC2A5, NKTR, LAMP5, ITGA6, B4GALT6, HYCC1, WDR38, COX6C, FRMD3, SMIM5, TPSAB1, CD248, PLPPR1, CSRNP3, IQSEC3, MAPK8IP2, SELE, LSM7, HOXC9, SFRP1, WSCD2, WNK4, CNKSR2, METRN, ANKRD18A, NBPF6, IGFL4, ZRSR2, CCBE1, NPIPB5, GPR34, KLHL15, BACH2, AP1M2, LBH, TPRN, DCST1, INHA, PTGFR, SGK1, MICALL2, COMTD1, ADAMTS8, LRIG3, PALM2AKAP2, CHRM3, PNMA8B, GCM1, TCEAL3, PHLDA1, EMX1, DNAAF11, MIF, PTX3, KCNE4, DNAAF3, DIO3, FLI1, PNN, KCNH1, TSEN54, TLCD3B, GALNT17, KLHL35, ULBP3, SLC25A25, LARP6, H2BC18, SPMIP5, SLIT2, PTHLH, ASPN, COL4A4, ITGA9, NMB, AZU1, SLC25A29, CHST2, SLC34A2, GABRP, ALX4, PLP1, TCN2, PABPC4L, PDZD7, CFAP119, FOXP2, FAT3, FLVCR1, KAZALD1, BMP6, FANK1, EIF4EBP2, PIERCE1, PLA2G2C, CDSN, MTCL1, LTB4R, BCL6B, KLHL29, PRLH, BNIPL, ACTG2, CYP2U1, MARCHF10, CFAP99, UPF3B, PKHD1L1, PHOX2A, N4BP3, P3H2, CRACR2B, RARRES2, CAPN8, ATAD3B, EGR2, ZP3, BTNL2, HECA, RAB26, NTNG1, ZNF462, GDF7, ELF5, CTCFL, FOXN3, PKP1, PC, SEC14L5, AARSD1, SLC9A9, GATA3, EVA1B, NTRK2, S100G, ARHGAP42, ANKRD24, CLEC19A, PKDCC, NPIPA5, ZNF552, LGALS9B, CA12, POTEG, KCNA2, METTL26, SFRP5, RGL1, FLG, KCNIP1, TRPM6, KCNRG, ZSCAN1, BANK1, NFIB, CFAP45, GPR12, ECHDC3, EPN3, STAC, NFIL3, FNDC4, ASPSCR1, KLHL38, KRT5, CXCL5, ITPKA, DOK5, PET100, IRS4, C19orf12, FGFBP2, TTLL9, PCSK4, ABTB3, GALE, BIN1, CLCNKA, REM2, PPP1R42, C10orf90, BMP5, MYO16, SACS, MET, NPPA, CATSPERG, LONRF3, SHROOM1, LRRC56, TAC1, MAPK8IP3, NVL, ADGRB2, SMKR1, SLC26A7, DAAM2, ISLR2, PDZRN3, CDH23, CYP11A1, TENM1, CDK6, CACNG8, ASPHD1, CCDC7, TYRO3, DTX4, HSF4, STARD10, FERMT2, ADAMTSL3, FAT2, PRR19, PRR7, LAMB3, CHST8, ARHGEF16, ADGRL2, PRRG1, MAP3K5, STMND1, PLEKHD1, CST9L, SLC60A1, GAS1, CFTR, DDIT4L, TDRD5, CKMT1A, PPP1R35, LDHB, FAM50A, TELO2, ROGDI, SYT17, LHX6, RGL3, BMP2, VCAM1, PLA2G4F, CHAD, CHST3, VCX2, GIMAP1, BGLAP, TRPM3, FIGN, ENPP6, CACNA1H, PALS2, RSPO1, AKAP6, HOXC13, LRFN2, PLA2G10, EFNB1, OR1E1, ADGRB3, GALNT13, CACNB3, DENND6B, GALR1, SLC8A2, LRRC15, LGI4, SLC6A2, KLF11, NID1, PGM1, TINAGL1, C2orf15, EPHA2, FAM89A, HES5, CYRIA, PRSS12, SYT11, NFIX, POTEI, FGFBP1, UGT8, AKR1B15, ZNF814, CFAP90, BEST4, SPATA24, SGCZ

Column: pone.0201813.s005.xls-DEG1403_only_2399ERpos_17584pc-symb
Genes (1366): FBXO16, PTHLH, OBP2A, GDF5, PCDHAC2, CREB3L1, TRPM3, IGFL4, UPF3B, FAT2, ZG16B, KIF12, IL17RD, NRG4, XG, ANK2, SLC60A1, CXCL1, PRR19, PET100, FAM107A, DENND2A, GPLD1, GNG2, FGD3, GPATCH4, CKMT1B, GPAT3, SPATA22, CCDC191, STK32A, WDR90, CHST8, PRKCA, RGCC, METTL26, PLD1, TMEM170B, FAT1, FSTL1, STMND1, SHROOM1, NFATC2, GRM4, ZNF703, LRRC2, CDH12, HDAC9, TTC6, BIK, STAB2, TMEM163, DYDC1, NECAB1, ACSS3, CLDN10, VSIG4, E4F1, SAMD4A, PDCD1LG2, ABCA1, HES7, PKDCC, SOD2, WNK4, TCIRG1, ZNF233, ASTN1, ALG8, MMP3, PPM1J, HPGD, SH2D6, PRSS22, SDC2, LRIG3, HADH, SPEF2, RAD9A, LRRIQ1, SERPINA9, SIRPA, PTPRZ1, FGF22, WFDC10B, IFI27, ASMT, HSD17B11, CARD19, NOTCH2, DRC10, PTPRG, TYRO3, SGK1, MUC1, DNAAF11, SGCB, CCDC40, SLC67A1, KLHL38, SEMA3B, TEAD1, PIK3R1, ALDH1A3, VIM, HOXA6, LRCH2, GDF7, ETS1, PDE1C, PCDHA7, BEST4, ROBO2, APBA1, FHAD1, KBTBD11, TTC7B, TENM4, SNRNP25, TTLL9, PIERCE1, FFAR3, NKX1-2, ZNF552, CARD6, CADPS, CLCN4, LAMC2, PPM1L, ABHD15, OPN4, RNF125, PTGFR, FAM13C, EPN3, UGP2, CACNG4, VAT1L, GIMAP1, EDAR, TSLP, VMP1, ADRA1D, EFCAB12, PHLDA1, C1orf105, KIRREL1, NPIPB6, FDX2, GABARAPL1, SIRPB1, CTHRC1, FER1L6, APCDD1, OLFML2A, FZD1, DOK7, EPS8, VCX2, UNC5A, PLPP5, RGMA, NBPF4, TCF15, ATP8B3, TGM3, IGFL1, ATAD3B, ANXA9, SACS, URAD, ICA1, BCL6B, NPIPB5, PDGFC, FABP6, N4BP3, CCDC60, CIROZ, METRN, BCAS4, MYLK, SV2C, ASPH, IDUA, ROGDI, LTB4R, ADAMTS9, ANKRD30B, DISP3, SLIT2, C19orf81, NEK5, CCDC159, ABLIM1, ENTPD8, OR13J1, SBSN, CACNA1H, DOC2A, SGCZ, GPR37L1, LBH, CFAP46, HIF3A, ZNF467, C1QTNF3, ASPN, FLG, STON1, GTF2H4, KCNA6, JCAD, NPR3, MATN3, ZRSR2, TEKT2, OR1K1, AKAP8L, PLPPR1, POTEI, MMEL1, SLC26A4, C3orf52, TMCC3, FZD9, MYL5, IL25, EGFLAM, ZBED1, HES6, ACSL1, B3GNT5, CSRNP3, NRN1, CIMIP2A, CHRM3, CBLN2, IER3, MGAM2, SOX6, CYSRT1, C19orf18, PAK1, CNGA2, ARHGEF16, LRGUK, ITPKB, PCDHGB7, MLPH, GFRA3, SLC26A7, SUSD3, FBXL16, GABRP, LRRC46, BRSK2, PPP1R42, NFIL3, OR6B3, PTCH1, HRCT1, CDK11A, POU6F2, RBM24, CBY3, GRK5, SLC36A2, MMP10, PTX3, PDE3A, C9orf50, CDC42EP4, RTL6, LIN7B, NPIPA1, MTCL3, BST1, C2CD2, STH, ISYNA1, GPR55, NXNL2, CST6, VSTM2A, KRTAP5-8, TEKT3, CA3, TLR8, ANKRD33B, PRRT2, PAK3, C2orf15, ARHGEF6, DNAAF8, CASKIN1, LMX1A, SLC16A1, NEBL, ELOVL3, AREG, CYP26B1, SPAG4, COA6, CNTNAP2, MIF, AXDND1, SLAIN1, GPR34, BPIFB6, KCNB2, HSF4, GALNT6, ATP6V0A4, H2AC20, OR11L1, RAB31, ESYT1, EVL, LHX6, RAB3A, PHYHIP, NIPAL1, C20orf144, MS4A15, NCALD, KCNK15, LUC7L3, TFF1, ZNF587, APCDD1L, NBPF6, KCNA2, MRO, LSM7, DRC12, LRRC8C, LRRC75B, EGFR, STBD1, S100A11, AGAP4, CRIP1, CD200R1, PAXX, SIM1, PC, SHTN1, COL4A1, MALL, EIF4EBP2, PRF1, CHST9, GLRA3, LRRC45, EPHA2, CST9L, SLC4A8, STARD10, CKMT1A, IQSEC3, KLHL29, SLC25A29, PYY, MTG1, MCRIP2, NRG2, ABCC8, TMEM238, CCDC71L, ALPL, SLC13A2, BANK1, FOXJ1, SLC25A25, LGALS9B, WASF3, EMC9, ALKAL2, CIMIP5, TELO2, GFRA2, SEMA3A, SH3KBP1, SPATA17, ATP1B2, SERTM1, MEST, CACNA1F, CDH20, CHRD, CCDC160, SOX5, C2orf81, CCND2, TNFRSF8, LAMB3, CXCL5, HID1, COBLL1, CA9, MS4A8, CLDN8, C20orf96, KCNA3, BOK, AGER, ARRDC1, CATSPERG, CDK5RAP3, ACSL4, DNAAF4, RNF223, CIBAR2, PABPC4L, MST1R, AGPAT2, LRRC56, TSPAN11, ZIC2, WFIKKN1, KRT31, LTF, SLC8A2, GPR12, CYYR1, NTNG1, ITGB1, TNFRSF1B, SMIM22, ACAP3, MPEG1, NPDC1, GPR88, SLC16A6, KRT18, ALG1L2, INSYN2A, RASSF7, PNN, FGFR3, C8orf88, PNMA8B, COMTD1, PPP2R1B, GYPC, OFD1, P2RY8, ISLR2, ROBO1, CALB2, NKAIN1, DSC1, RNF208, KLHL35, TMEM47, CYP4F8, CRACR2B, FOXE1, PRDM12, MBNL2, CBARP, LRFN2, CRYBA2, ULBP3, GRK3, CNTNAP3B, SLC1A3, KLHDC9, GRID1, RSPH1, NVL, CDH23, CA12, PCDHA1, HOXC4, GALNT13, BNC1, CRTAC1, CD38, ADGRB3, KLF13, RHOU, KRTCAP2, FEZF2, COL4A2, KAT2B, SDK1, SOX8, CCL28, ZNF682, POTEG, MAPK10, INSM1, PRKN, ABCC5, SLC30A8, MYRFL, ADD3, ODAD1, LRRC15, LGR4, C1QTNF1, GBE1, UGT8, DEGS2, MYT1, NFIB, ANO3, OR51B6, ZNF814, ITPRIPL1, ZEB2, ITGA1, VKORC1L1, RAB25, AMOTL1, CACNA1D, CFAP74, AVP, BMP5, KLHL17, ADGRL2, ACKR5, CLDN3, PFKFB1, POTEH, CLIP4, BACH2, RIMS3, ADAMTSL3, AKAP19, SETD7, HSPB2, EFNB1, UCN, CIB3, SLC50A1, CFAP53, LRIT3, MFAP5, FAM89A, CLEC19A, IL22RA2, NCMAP, CFAP157, PIM1, TFPI, TIMP1, KCNIP1, SCG2, NXPH1, FSIP1, RBP7, FABP7, TCEAL3, ETV5, SPEF1, GREP1, EPHB1, SOSTDC1, KLHL15, PAX3, FMO2, MAP7D3, PHPT1, RAG1, XDH, RND1, CXCL6, RTL3, SLCO1A2, CSPG4, PTGIS, CFAP141, NRP1, GABRA4, P2RX2, CFAP99, CYP2U1, SAMD11, EPS8L1, RGS11, BRSK1, FOXP2, PLIN2, TMBIM1, FERMT2, FMN2, CABP4, GATA3, PTH2R, ELF5, GALE, STXBP2, BORCS8-MEF2B, ARMC3, BTNL2, PYDC1, SUN2, KANK4, PAX2, PROM1, PTGS2, GALNT17, KLF11, LRRC74B, GPRASP2, LY6H, CCN4, TENM1, MAP3K5, SLC25A41, ACSM1, KCNK1, SEL1L2, CNKSR2, DTX1, STAC, GPC5, C1orf159, SPATA12, STAT5A, USP35, MZB1, C10orf90, KLLN, ZNF728, H2AC25, LMNTD2, PYCARD, WSCD2, SLC2A5, HOXC13, KRT37, ECM1, FAM171A1, GNAZ, DNAJC1, P2RY6, OR51E1, PIK3C2G, SELE, SLC24A4, VCAM1, CBLC, MPZ, NRG1, IER5L, MT1M, SYNM, THOC6, GABRE, ESPN, CFAP276, FNDC4, C19orf12, H2BC21, ANO7, BPIFB1, TCEAL4, HOXC6, CD248, KCNAB1, FOXD4, HCFC1R1, PRR7, TFDP3, HIVEP2, C1orf35, COPS9, ZC3H12C, ENO4, BMP3, NAT14, IZUMO4, TMEM184A, RSPO1, DYDC2, PKHD1L1, C19orf33, SLC2A9, TERB2, IL19, FAM221B, GREB1L, INHA, CCDC24, AZU1, EVA1B, GP6, ANKRD24, PDGFRA, HOXA9, ZAN, ANKRD18B, NIPSNAP3B, SMAD9, ZNF692, RGS6, HES5, FOXO6, SYT13, SACK1E, LDHB, TAC1, RAB26, PTPRS, S100B, RNF224, CREB3L4, TRAPPC3L, ZNF296, CYP7B1, NPIPA3, TTC28, HOXA10, LONRF3, SGIP1, SPATC1L, DMRT3, RGL3, PABPC1L, CRYAB, DMD, ST6GALNAC6, TTC16, IRS4, ADM, PLA2G4A, KCNRG, APOBEC4, PHF24, NEUROG2, SLC5A1, DIO3, ASCL2, FUT2, SYT1, CCDC146, TNFRSF10D, PAM, CATSPERB, CDK6, CELF2, TLE1, CRABP2, LRRC31, SLC34A2, GPR50, B4GALT6, KIAA0408, NECTIN3, MRAS, CAPSL, PDP2, NPIPA2, RBBP8NL, PLA2G2C, VLDLR, BICDL2, KLF17, CD302, NOTCH1, UBXN11, ZFP92, NID1, ACE2, C11orf87, TESMIN, OR51Q1, DCX, SERPINA12, BMP6, FAM13A, HS3ST4, CAVIN1, PECR, ZDHHC2, SLC6A2, FAM43A, PLA2G10, MB, TMC4, P2RY1, DIO2, BBOX1, GPR143, CCDC7, LRRC52, STX1A, H3C13, FOXN2, CAMP, PAX9, RBP2, TACR1, ECHDC1, DPEP1, ZFPM2, NFIX, NPAS1, NUPR2, EEF1A2, FBF1, SPMIP3, MUC4, CHST2, AP1M2, BAALC, POPDC1, REC8, PTGDS, FGFBP1, NME1, FOXO1, LAMC1, TNFRSF21, CREB5, QKI, PLAAT2, PYGM, SMKR1, BGLAP, NPNT, MGAT3, TRPT1, ITGA6, CYSLTR2, PLAC1, RIMBP2, HSD11B2, ZSCAN1, IRS2, CNTN1, SDR16C5, PLA2G2F, HOXA13, ECEL1, CTCFL, VWA3A, SYNDIG1, NKX6-3, MOCS1, NLGN1, DPYSL2, IRX6, CLDN1, TMEM244, ZMYND10, AKAP6, MOB3B, DYNC2I2, H2AC21, PHOX2A, TBX20, NME9, CPXM2, FOLH1, KANK1, ESRRB, HSD3B1, LRRC37A3, KPTN, AKR1B15, CDSN, PLP1, LAMC3, HOXA5, MS4A14, KCNS1, CACNG8, RP1, SFRP1, NPIPA5, DEPP1, SLC10A6, FLI1, TOP6BL, LHB, RORB, SV2B, ACAN, FAM50A, AK4, SOX7, ZP3, FUT4, UTS2B, CUX2, ADPRH, OR1E1, CLGN, HECA, SAMD15, FSTL4, CYP21A2, ATP13A4, RABEP2, CAPN6, MAGEB17, BNIPL, SASH1, TFF3, COL26A1, NDRG2, SLC12A6, NCAM1, HOXA3, PDZD7, LOXL4, APBB1IP, HOXB1, KRT5, BRICD5, SYT11, RNASEH2A, PTPN14, SCNN1D, ANKRD18A, PLEKHD1, KCTD8, ARL6IP4, UMODL1, CYGB, RLN2, SRMS, TMEM213, KRT19, DCST2, MCM10, MAML2, TMEM175, CCBE1, TSPAN1, PGGHG, DSE, SPMIP5, AGBL2, CTTNBP2, SLC27A6, DTX4, TMT1A, STXBP6, CIART, MRPL55, ATP2B4, LEFTY2, PHKG2, REM2, ZNF586, CACNA1I, EGFL6, PTCHD1, HOXC9, TPRN, CPM, ME1, LARP6, COLGALT2, WIF1, ITPKA, FNDC11, SLC44A4, ARHGAP31, CCDC30, GARIN5B, GPR139, COL4A4, CACHD1, RBPMS2, AFF2, CCL13, CHAD, CRISPLD1, PALM2AKAP2, ALX4, GRIN2B, CNFN, SPDEF, EME2, MTCL1, TACC1, GPC6, SFRP5, FANK1, TH, ITPRID1, LAMA4, FRRS1L, CYRIA, MAP1LC3B2, CBX8, S100G, C11orf16, POTED, PSMG3, CFL2, NPPA, NEURL1B, LAMP5, CCDC112, NTRK2, SOX2, CNKSR1, CORO6, RARRES2, SNN, GPR174, PLPP7, NKX3-2, SOX10, GCOM1, CRYBG2, DENND6B, ZGLP1, TSEN54, TDRD5, RECK, KLF10, SYNE4, CNRIP1, AFAP1L1, IRF7, RAET1E, FXYD3, MDFIC, SLC17A9, KCNMB3, PRELP, HES4, CLCA4, RNF150, CNTNAP3, TEKT4, TLCD3B, ADAMTS6, AGR2, CLPSL2, CACNB3, ESR2, NACAD, SESN3, PSENEN, SCN9A, TEX29, FLVCR1, ZNF699, ALDOC, MICALL2, MISP, COX6B2, PSME2, MYEOV, PRR36, EGR2, AMOT, PPP1R35, ADGRB2, AIFM2, CCL24, A2M, DPF1, TUBA3D, SLC9A9, TLN1, MYO16, PRDM8, HOXC8, KCNE4, TMEM63C, TFAP2A, GPBAR1, CYP11A1, CFAP119, MFGE8, ITGA9, PADI3, PABPN1L, KCNJ2, FZD5, MYCBPAP, BATF, OGFRL1, ANKRD26, ADAMTS8, PARD6B, ZBTB16, BMP2, TRPM6, MS4A7, MAPK8IP3, PRRG1, ANGPTL4, PLEKHM3, SGMS2, GALR1, SMYD3, KCTD13, PRSS12, ACTG2, CABP1, ANKRD30A, RASGRF2, FZD7, SOBP, CFAP45, PID1, RAB6B, MAF, P3H2, SPATA24, STRC, PAEP, CHST3, CCDC74B, RET, CETP, NEFH, CAPN9, DMRT2, SLC35F1, HOXB5, DPYD, TPPP2, GEMIN7, EMX1, B3GAT1, NPY4R, ABTB3, NR3C1, ENPP6, JPH2, SRARP, TRIM2, PLD5, EMILIN2, FGFBP2, PCSK4, NPIPB7, ALK, CAPN8, KCNE5, FRMPD3, PI15, CLCNKA, ADGRL3, HOXA7, FIGN, IFFO2, PNCK, NME3, PPP1R16A, PKP1, RPL36A, ROR1, BIN1, RCSD1, DDIT4L, CSF2RB, DCST1, NOXA1, PTPRM, CFAP61, FBLN5, GAS1, CFAP92, CATIP, NAA10, ADM5, ENO2, NSG1, OXGR1, DNAI1, KCNJ3, DNAAF1, HMG20B, FXYD1, BOC, TLE6, PRNP, RCAN1, EEPD1, TMC5, SLC29A4, PGM1, NALCN, RRAGD, OR7A5, CLDN16, MAMLD1, SLC22A3, FAM124A, ARFGAP1, RIMS4, NECAB3, NAT1, EPB41L2, CCRL2, SPPL2C, DSG4, MEIS3, TKTL1, PADI2, TBX18, ST8SIA2, EDN3, FREM1, PRIMA1, SAG, DNAAF3, EMP1, MZT2A, CFAP44, BCAS1, GPRC5B, CXCR2, ACTA1, CILP2, EPPIN, CDKN1C, PDZRN3, HSPB1, DIPK2A, CNTFR, LCN12, TPSAB1, TPSG1, ADCY8, EGR4, PPDPF, FAM163A, NMB, CFTR, LGALS9C, FBLN2, SLC7A13, MCIDAS, PCDHGC3, SOD3, SERPINF1, TCN2, PRUNE2, FRMD3, DOK5, OR14A2, RPE65, WDR38, CCNO, RGS7BP, PLA2G4F, PCDH18, IGF2R, H2AP, OR3A2, FGD5, MGST1, CFAP20DC, DLX2, ACSS2, AJM1, EPB41L4B, SYT17, KRT8, PCDHGA2, KISS1R, IRF8, H2BC18, H3-4, CA6, TAS1R3, MAPK8IP2, ADRB1, OLR1, GRIK4, ANKRD13D, ROPN1L, KAZALD1, SPHKAP, APOD, ROPN1B, CDH18, SLC34A3, BMPR1B, GCM1, NALF1, GRIN1, KLHL30, PRLH, ANKS3, ANKRD53, PLCL2, HYCC1, AARSD1, ZDHHC11, LGI4, PROP1, ACADS, RASGEF1C, KCNB1, TWIST2, ALPK3, ANXA1, ASPSCR1, CYBB, ADGRG4, PTK6, IFITM5, PLAAT4, INKA2, AGAP6, ROPN1, PHF21B, DAAM2, ZNF462, MET, PRODH, PCP2, CD180, DPP6, FAT3, S100A14, SMIM5, LRRC71, GPRC5A, CDKN2C, TINAGL1, ZMAT1, PRSS50, GDPD1, PTRH1, SIGIRR, COQ8A, ANTKMT, KCNH1, TFAP2B, MYADML2, CCDC74A, SEC14L5, NT5E, FOXN3, FAP, KMT5C, COX6C, TMEM169, AIF1L, NKTR, ARHGAP42, FAM3D, P2RY14, H2AC18, ATP8B4, ECHDC3, RGL1, ZPLD1, PTGDR2, NEURL1, HOXC10, CFAP90, NOS1, SLC25A20, ASPHD1, FGF7, PI3, GPR42, PTH1R
